Paper: PMC3125720
Source: Rummagene, which extracts columns of genes from supplementary tables. Genes are given as human symbols even where the study used another organism, and not in the table's order.

Column: 11689_2009_9037_MOESM2_ESM.doc-0-Gene
Caption: Genes within 16p11.2 microdeletion/microduplication common interval (DOC 64.5 kb)
Genes (25): MAPK3, GDPD3, MAZ, KCTD13, CORO1A, TBX6, KIF22, QPRT, ZNF688, TAOK2, C16orf54, INO80E, SPN, PRRT2, ALDOA, HIRIP3, TMEM219, PPP4C, CDIPT, YPEL3, SEZ6L2, DOC2A, ASPHD1, MVP, TLCD3B
